Paper: PMC3617172 (part 3 of 4)
Source: Rummagene, which extracts columns of genes from supplementary tables. Genes are given as human symbols even where the study used another organism, and not in the table's order.

Column: pone.0060213.s010.xlsx-D_Dex-U_Veh-Symbol
Caption: The significantly changed genes (>1.5 fold, q<0.05) were retrieved and annotated (**Table S1**)  Gene lists (>1.5 fold, q<0.05).(XLSX)  Click here for additional data file
Genes (2131): A4GALT AARSD1 ABCA1 ABCA12 ABCB1 ABCC3 ABCC5 ABCE1 ABCF1 ABHD12 ABHD16A ABLIM1 ABLIM3 ABTB2 ABTB3 ACAT1 ACBD7 ACKR3 ACOT7 ACOX3 ACSL3 ACSS2 ACTG2 ACTL6A ACVR1 ACYP1 ADAM12 ADAM19 ADAMTS9 ADARB1 ADCY3 ADGRG1 ADGRL3 ADHFE1 ADISSP ADM ADM2 ADSL AEN AFAP1L1 AFF1 AFG3L2 AGBL5 AGO1 AGPAT1 AHNAK AIMP2 AK2 AK5 AKAP11 AKAP13 AKR1B1 ALDH1B1 ALG14 ALKBH3 ALKBH7 ALOX5 ALOX5AP ALPL ALPP ALYREF AMMECR1 AMOT AMY1A AMZ2 ANAPC15 ANGPTL4 ANKRA2 ANKRD1 ANKRD13A ANKRD16 ANKRD20A1 ANKRD28 ANKRD29 ANKRD33 ANKRD6 ANLN ANO6 ANPEP ANXA2 ANXA3 ANXA4 AOX1 AP1S1 APAF1 APLP1 APOBEC3B APOBEC3C APOBEC3F APOLD1 APP ARAP3 ARF1 ARF5 ARFGEF1 ARHGAP11B ARHGAP19 ARHGAP33 ARHGDIB ARHGEF2 ARHGEF3 ARHGEF6 ARID3A ARID5B ARK2N ARL2 ARL3 ARL4A ARL5A ARMCX2 ARMCX3 ARPC1B ARSA ARSD ASAP2 ASB13 ASNS ASPM ASPSCR1 ASTN2 ATAD3A ATF3 ATG16L2 ATG4B ATL3 ATOH8 ATOSA ATP2A2 ATP2B4 ATP2C1 ATP5F1C ATP5F1D ATP5MC1 ATP5MC2 ATP5MJ ATP5PB ATP6AP2 ATP6V0E1 ATP6V1D ATP6V1E1 ATP6V1F ATP9A ATPAF1 ATRAID AUNIP AURKA AURKAIP1 AURKB AXL B2M B3GAT3 B4GALT3 B4GALT5 BABAM1 BACC1 BAG3 BAG5 BAIAP2 BAMBI BANF1 BAX BBX BCAP29 BCAT1 BCCIP BCKDHA BCKDHB BCL2 BCL2L1 BCL2L12 BCL3 BCL6 BCL7C BDNF BICC1 BIRC3 BIRC5 BLCAP BLOC1S2 BMP1 BMP4 BMPR2 BMS1 BNIP3 BOP1 BORA BRD8 BRI3 BRICD5 BST1 BST2 BTF3 BTG1 BTG2 BTN3A2 BUB1 BUB1B BZW2 C11orf68 C15orf40 C17orf58 C19orf53 C1GALT1 C1QBP C1QL4 C1QTNF1 C1R C1S C1orf53 C3 C3orf52 C5 C5orf46 C8orf33 CA12 CAB39 CACYBP CADM1 CALM1 CAMK2B CAMK2N1 CAMSAP2 CAP1 CARM1 CASK CASP1 CASP4 CAST CAV1 CAVIN2 CAVIN3 CBLB CBLN2 CBR3 CCDC106 CCDC124 CCDC138 CCDC14 CCDC167 CCDC198 CCDC28A CCDC34 CCDC90B CCDC9B CCL2 CCL20 CCNA2 CCNB1 CCNB2 CCNC CCND1 CCND2 CCND3 CCNDBP1 CCNE2 CCNF CCNG1 CCNI CCT2 CCT3 CCT6A CCT6B CCT7 CCZ1B CD276 CD320 CD44 CD46 CD59 CD70 CD82 CD83 CDA CDC123 CDC20 CDC25B CDC25C CDC42EP3 CDC45 CDCA2 CDCA3 CDCA4 CDCA5 CDCA8 CDCP1 CDH10 CDH13 CDIP1 CDK18 CDK2 CDK5RAP2 CDKN1A CDKN1C CDKN2A CDKN2C CDKN3 CDR2L CEACAM1 CEBPB CEBPD CELSR3 CEMIP2 CENPA CENPE CENPF CENPL CENPM CENPN CENPV CENPW CEP104 CEP135 CEP20 CEP55 CEP85 CERS5 CERS6 CES2 CFAP68 CFB CFH CFLAR CGB1 CGB5 CGN CHCHD4 CHCHD6 CHD4 CHD9 CHEK1 CHIC2 CHLSN CHMP2A CHMP4A CHRAC1 CHRDL1 CHST7 CIAPIN1 CIRBP CITED4 CKAP2 CKAP2L CKAP5 CKB CKLF CKS1B CKS2 CLCA2 CLDN1 CLDN23 CLEC4E CLIP2 CLNS1A CLPP CLSTN1 CLTRN CMBL CMC2 CMPK2 CMSS1 CMTM3 CNDP2 CNKSR3 CNN1 CNOT7 CNOT9 CNRIP1 CNTNAP2 COA1 COASY COL18A1 COL1A1 COL4A1 COL4A5 COL8A1 COPE COPRS COPS7B COQ2 COQ3 CORO1B COX16 COX17 COX5A COX7B CPA4 CPD CPEB2 CPQ CPSF2 CREB3L2 CREBRF CRELD1 CRISPLD2 CRMP1 CROT CRTAP CRYAB CS CSDE1 CSE1L CSF2 CSMD3 CSNK1G1 CST3 CSTB CSTF2 CSTF3 CSTPP1 CTCFL CTDSPL CTHRC1 CTNNAL1 CTSB CTSC CTSD CTSZ CUL1 CWC27 CWF19L1 CXCL1 CXCL2 CXCL5 CXCL6 CXCL8 CXXC5 CYB5A CYB5R1 CYBRD1 CYC1 CYFIP2 CYGB CYP27A1 CYP2J2 CYRIB CYSTM1 CYTH1 CZIB DAB2 DAZAP1 DCAF15 DCAKD DCBLD1 DCBLD2 DCN DCPS DCTN3 DCUN1D3 DCUN1D4 DCUN1D5 DCXR DDIAS DDIT3 DDIT4 DDR1 DDX10 DDX18 DDX19B DDX21 DDX39A DDX46 DDX60 DEF8 DEGS1 DENND5B DENND6B DEPDC1B DEPP1 DESI1 DESI2 DGKA DGKI DHRS11 DHX30 DHX58 DIAPH2 DIAPH3 DIMT1 DIS3L DIXDC1 DKC1 DLGAP5 DLL3 DMAP1 DNAJB4 DNAJB6 DNAJB9 DNAJC12 DNAJC22 DNASE1L1 DNLZ DNPH1 DNTTIP1 DOCK2 DOP1B DPCD DPH2 DPH5 DPP4 DPYSL2 DPYSL3 DPYSL4 DRAM1 DRAP1 DSE DTD1 DUS2 DUS3L DUSP1 DUSP10 DUSP12 DUSP19 DUSP23 DUSP3 DUSP5 DUSP6 DUT DYNC1H1 DYNC2I2 E2F2 E2F5 E2F7 EBI3 EBNA1BP2 EBP ECHS1 ECI2 EDF1 EDNRA EEF1AKMT3 EEF1B2 EEF1G EEF2 EFCAB11 EFHD2 EFNA1 EFNB3 EFTUD2 EID2B EIF2A EIF2AK2 EIF3B EIF3E EIF3F EIF3G EIF3H EIF3I EIF3J EIF3K EIF3L EIF4A2 EIF4B EIF5 EIF5A EIF6 ELMO2 ELOVL6 EMC4 EMC9 EMD EMG1 EMP1 EMP3 ENC1 ENO2 ENTPD6 ENTR1 ENTREP1 ENTREP3 EPAS1 EPDR1 EPSTI1 ERCC1 ERCC2 ERCC5 ERCC6L ERGIC1 ERGIC3 ERH ERP29 ETFB ETV5 EVL EXO1 EXOSC10 EXOSC2 EXOSC3 EXOSC5 EXOSC6 EXOSC7 EXOSC9 EXT2 EYA3 FAAP100 FAAP20 FADS1 FADS2 FAM13B FAM149A FAM171A1 FAM174B FAM216A FAM217B FANCD2 FARP1 FAS FASN FASTKD3 FAT1 FBL FBLN1 FBN1 FBN2 FBXL13 FBXO22 FBXO34 FBXO6 FBXW4 FBXW7 FBXW9 FECH FEM1C FEZ1 FGB FGFBP1 FH FHL2 FHOD3 FIBP FICD FILIP1L FJX1 FKBP1A FKBP5 FLRT2 FMNL2 FN1 FN3KRP FNBP1 FNDC3A FNDC4 FOSL1 FOXA1 FOXD1 FOXM1 FOXRED1 FRAS1 FRAT2 FRMD6 FST FSTL3 FTSJ1 FUCA1 FXR1 FXYD2 FYN FZD2 FZD6 G0S2 GABARAPL1 GAD1 GADD45A GALC GALNT12 GAMT GAR1 GART GAS1 GAS2L3 GAS6 GBA1 GBE1 GBP1 GBP2 GCNT3 GCSH GDF15 GEMIN4 GET4 GFRA1 GGT1 GGTLC2 GHITM GINS2 GINS3 GINS4 GIPC1 GJA1 GJB2 GLOD4 GLRX5 GLS GNAQ GNG10 GNL1 GNL3 GOLGA8B GOLGB1 GOLT1A GPAA1 GPATCH4 GPC1 GPC4 GPN1 GPR137B GPR37 GPRC5C GPRIN2 GPSM2 GPX1 GPX4 GRAMD2B GRN GRPEL1 GRWD1 GSDMB GSDME GSTK1 GSTM1 GSTM2 GSTM4 GSTO2 GSTZ1 GTF2A2 GTF2H3 GTF3C5 GTPBP6 GTPBP8 GTSE1 H1-0 H1-10 H1-2 H2AC18 H2AX H2AZ1 H2BC12 H3-3A H3-3B H4C3 HACL2 HADH HAPLN1 HASPIN HAUS8 HAVCR2 HBEGF HCFC1R1 HDAC3 HDAC9 HDDC2 HDGF HDHD5 HELZ2 HERC4 HERC5 HERC6 HES4 HFE HHEX HIF1A HIPK2 HIRIP3 HJURP HKDC1 HLA-A HLA-DMA HLA-DOA HLA-DPA1 HLA-F HLA-G HMBS HMCES HMG20B HMGA1 HMGB1 HMGB2 HMGB3 HMGN2 HMMR HMOX1 HNF1B HNMT HNRNPA1 HNRNPA3 HNRNPAB HNRNPC HNRNPL HNRNPM HNRNPR HOGA1 HOMER2 HOMER3 HOXA9 HOXB5 HOXB8 HROB HS3ST3A1 HSD17B10 HSD17B12 HSP90AA1 HSP90AB1 HSPA12A HSPA14 HSPA2 HSPA4L HSPA5 HSPA8 HSPB8 HSPBP1 HTATIP2 HTRA1 HYAL3 HYLS1 IARS2 ICAM2 ID1 ID2 ID3 IDH3B IDUA IFI16 IFI27 IFI35 IFI44 IFI44L IFI6 IFIH1 IFIT1 IFIT2 IFIT3 IFITM1 IFITM2 IFITM3 IFNGR1 IFRD2 IFT46 IFT57 IGDCC4 IGF2BP3 IGF2R IGFBP3 IGFBP4 IGFBP5 IGFBP6 IGFBP7 IKBIP IL11 IL1A IL27RA IL32 IL4I1 IL6 ILF2 ILF3 IMP4 IMPDH1 IMPDH2 INA INCENP INF2 INO80E INPP5D INSIG2 INTS10 IP6K3 IPO11 IPO4 IQCK IQGAP1 IRAK1 IRAK2 IRF2BPL IRF7 IRF9 IRS2 ISCA1 ISCU ISG15 ISG20 ITGA10 ITGA11 ITGA2 ITGA3 ITGAE ITGAV ITGB2 ITGB3 ITGB3BP ITGB5 ITPKA ITPR3 IVNS1ABP JADE1 JADE2 JAG1 JAG2 JAK1 JARID2 JMJD8 JUN JUP KARS1 KCNIP1 KCNIP3 KCNJ15 KCNJ16 KCNS3 KCTD5 KDM1A KDSR KHDRBS1 KHDRBS3 KIAA0319L KIAA2013 KIDINS220 KIF11 KIF14 KIF15 KIF18A KIF20A KIF20B KIF23 KIF2C KIF4A KIFC1 KIFC2 KLF2 KLF4 KLF6 KLF9 KLHDC3 KMT5B KNSTRN KPNA2 KRT10 KRT18 KRT19 KRT34 KRT80 KRT81 KRT86 KYNU L1CAM L3HYPDH L3MBTL2 LACTB LACTB2 LAGE3 LAMA3 LAMA5 LAMB1 LAMB2 LAMB3 LAMC2 LAMP1 LAMP2 LAMP3 LAMTOR3 LAP3 LARP6 LAS1L LCN2 LCOR LDLR LEF1 LEPROT LGALS3BP LGALS9 LGMN LGR4 LHB LHFPL2 LHPP LIAT1 LIMCH1 LIMS1 LIPA LIPG LMBRD1 LMF2 LMNB1 LMNB2 LMO4 LNPEP LOX LOXL1 LPIN1 LPP LPXN LRATD2 LRFN3 LRMDA LRP11 LRPAP1 LRR1 LRRN4 LSM3 LSM5 LSM7 LSS LTBR LTV1 LUZP1 LXN LY6E LYAR LYPD1 LYPLAL1 LYRM4 LZTR1 M6PR MACF1 MACIR MACROD1 MAD2L1 MAD2L2 MAEA MAFA MAGOH MAL2 MALSU1 MAMDC2 MAMDC4 MAMLD1 MANBA MANBAL MAP1B MAP1LC3A MAP3K7CL MAPK11 MAPK3 MAPK7 MAPKAP1 MARF1 MB21D2 MBOAT7 MBP MCM10 MCRS1 MDK MED22 MED30 MELK MEOX1 MEPCE MFGE8 MGARP MGLL MGST1 MGST3 MIB2 MICAL1 MIMS2 MIOS MIPEP MITD1 MITF MIX23 MKNK2 MLKL MLLT11 MLPH MLST8 MMACHC MMD MME MMP7 MN1 MND1 MNS1 MNT MOCOS MPPE1 MPZL1 MRGBP MRM3 MRPL11 MRPL12 MRPL20 MRPL21 MRPL22 MRPL23 MRPL28 MRPL35 MRPL37 MRPL38 MRPL4 MRPL43 MRPL51 MRPL53 MRPL54 MRPL55 MRPL58 MRPS10 MRPS12 MRPS15 MRPS16 MRPS18B MRPS22 MRPS24 MRPS27 MRPS34 MRPS35 MRPS7 MRPS9 MRRF MRS2 MRTO4 MSC MSLN MSMO1 MSN MT1F MT1H MT1X MTFR1 MTMR2 MTMR7 MTSS1 MTX1 MUC1 MVP MX1 MX2 MXD3 MXD4 MYCBP2 MYD88 MYG1 MYH9 MYL5 MYLK MYO5A NABP2 NADSYN1 NAE1 NAGK NAGPA NAP1L1 NASP NAT10 NAV1 NAV2 NBL1 NBPF10 NBPF20 NCALD NCAM1 NCAPD2 NCAPG NCAPG2 NCEH1 NCOA5 NCOA7 NCSTN NDC1 NDC80 NDUFA9 NDUFAB1 NDUFAF6 NDUFB10 NDUFB11 NDUFB6 NDUFB7 NDUFS3 NDUFS7 NDUFV1 NECTIN3 NEDD4 NEDD4L NEDD9 NEFM NEK2 NELFCD NET1 NEU1 NEXN NFE2L1 NFE2L2 NFKBIZ NGF NHERF1 NHLRC3 NHP2 NIBAN2 NICN1 NIF3L1 NINJ1 NIP7 NKTR NME1 NMI NMT2 NOA1 NOB1 NOC4L NOL11 NOL7 NOLC1 NOP16 NOP2 NOP53 NOP56 NOSIP NOTCH2 NPC1 NPC2 NPDC1 NPLOC4 NPM3 NPR3 NPRL3 NPTN NRBP2 NRCAM NRG1 NRIP1 NRIP3 NRP1 NSFL1C NSG1 NSMCE2 NT5C NT5C2 NT5C3B NT5DC2 NT5E NTM NUAK2 NUCB1 NUCKS1 NUDC NUDCD2 NUDT1 NUDT6 NUF2 NUP107 NUP153 NUP155 NUP188 NUP35 NUP37 NUP54 NUP62 NUP88 NUP93 NUSAP1 OAS1 OAS2 OASL OCIAD2 ODC1 ODF2 OGFOD3 OIP5 OPA1 OPTN ORC1 ORC2 OSBPL10 OSBPL3 OSCAR OSCP1 OSGIN2 OSTF1 OSTM1 OTUB1 OXA1L OXR1 OXTR P2RX4 P3H2 P4HA2 PABPC1 PAG1 PAGR1 PAICS PAM PANK1 PANK2 PAPLN PAPPA PARK7 PARL PARP1 PARP10 PARP12 PARP14 PARP2 PARP3 PARP4 PARP9 PARPBP PARVB PAX8 PAXIP1 PBK PCLAF PCMTD1 PCNP PCNX2 PCNX4 PDCD2 PDCD2L PDGFB PDLIM1 PDLIM7 PDSS1 PDXP PDZK1IP1 PEA15 PELP1 PEMT PER2 PEX11B PEX5 PFAS PFDN1 PFDN6 PFKFB4 PGAP3 PGAP6 PGBD1 PHB1 PHB2 PHF11 PHF19 PHF5A PHGDH PHLDA1 PHLDA3 PHTF1 PHYH PIAS2 PICALM PIDD1 PIF1 PIGN PIGV PIGY PIH1D1 PIM1 PIMREG PIP5K1C PISD PITHD1 PITPNM1 PITRM1 PJA2 PKIA PLA2G15 PLA2G4C PLAAT3 PLAAT4 PLAT PLCL2 PLEC PLEKHA1 PLEKHM1 PLEKHO1 PLGRKT PLIN2 PLK1 PLK4 PLOD1 PLOD2 PLPP2 PLS3 PLSCR1 PLSCR4 PLTP PLXNA3 PLXNB1 PMAIP1 PMEPA1 PMM1 PMM2 PMPCA PMPCB PNKD PNMA2 PNO1 POC1A POLD1 POLD4 POLE3 POLQ POLR1C POLR1E POLR1H POLR2B POLR2C POLR2D POLR2F POLR2G POLR2J POLR2J3 POLR3H POMT2 PON2 POP5 POPDC1 PPAN PPIC PPIH PPM1D PPM1M PPME1 PPP1CC PPP1R14B PPP1R14C PPP1R15A PPP1R3C PPP2R5C PPP2R5D PPP3CB PPT1 PQBP1 PRAME PRC1 PRDX1 PRDX5 PRELID1 PRICKLE2 PRICKLE4 PRIM1 PRKAB1 PRKAG2 PRKAR2A PRKCA PRKD1 PRMT1 PRMT5 PROM1 PRPF31 PRPF38A PRPS1 PRPSAP1 PRPSAP2 PRR11 PRR16 PRR7 PRRG1 PRSS23 PRUNE2 PRXL2A PSAP PSIP1 PSMA1 PSMB1 PSMB3 PSMB6 PSMB7 PSMB8 PSMB9 PSMC1 PSMC3 PSMC5 PSMD12 PSMD2 PSMD6 PSMD8 PSMD9 PSMG1 PSRC1 PSTPIP2 PTBP1 PTDSS1 PTGER2 PTGER4 PTGES2 PTGIS PTGR1 PTGS2 PTHLH PTK2 PTMS PTPN1 PTPRB PTPRD PTPRM PTPRR PTRHD1 PTTG1 PUF60 PVR PYCARD PYGL QNG1 QPRT RAB11FIP3 RAB21 RAB23 RAB34 RAB40B RAB7A RABAC1 RABEPK RABL6 RACGAP1 RAD23B RAD51AP1 RAD54L RAE1 RAI14 RALGDS RANBP1 RARRES2 RASL11B RASSF4 RBBP8 RBBP9 RBCK1 RBM14 RBM28 RBM4 RBM42 RBM4B RBMS1 RBMX RBP7 RCC1 RCC2 RDH10 RECK REEP4 RELN REPIN1 RETREG1 RETSAT RFC3 RFC5 RFLNB RFTN1 RGL1 RGS10 RGS12 RGS17 RGS2 RHBDF1 RHBDF2 RHEX RHNO1 RHOC RIGI RIN2 RIOK3 RNASE4 RNASEH1 RNASET2 RNF126 RNF14 RNF144B RNF19A RNF19B RNF213 RNF26 RNFT2 RO60 ROMO1 RPA3 RPF2 RPL13 RPL13A RPL14 RPL17 RPL18 RPL21 RPL22 RPL27A RPL29 RPL3 RPL30 RPL32 RPL36A RPL39L RPL4 RPL41 RPL5 RPL6 RPL7 RPL7A RPL8 RPL9 RPLP0 RPLP1 RPRD1A RPS10 RPS13 RPS14 RPS15 RPS2 RPS21 RPS23 RPS24 RPS29 RPS3 RPS3A RPS4X RPS5 RPS6KA2 RPS6KB2 RPUSD2 RPUSD4 RRAGB RRAS RRBP1 RRM2 RRM2B RSAD2 RSL1D1 RTCB RTL8A RTN4 RTN4IP1 RUSC1 RUVBL2 RXRA RXYLT1 S100A10 S100A11 S100A3 S100A4 SAA1 SAA2 SAA4 SACK1D SAMD9 SAMD9L SAMM50 SAP30 SAPCD2 SARS2 SAT1 SC5D SCAP SCARB2 SCD SCD5 SCEL SCG5 SCN2A SCNN1A SCOC SCRIB SCYL1 SDHC SEC31A SEC61A1 SEL1L3 SELENOM SEMA3F SEMA4D SEPHS1 SERINC1 SERINC2 SERINC3 SERPINA1 SERPINE1 SERPINE2 SERTAD1 SESN1 SET SETD3 SETMAR SEZ6L2 SF3A3 SF3B5 SFXN1 SFXN4 SGCE SGIP1 SGK1 SGO1 SGSH SH3GL3 SHC1 SHFL SHISA2 SHISA5 SHROOM3 SIK1 SIM2 SIPA1L2 SIVA1 SKA1 SKA3 SKAP2 SKIC8 SKP1 SKP2 SLC11A2 SLC12A4 SLC15A3 SLC16A9 SLC19A1 SLC1A1 SLC1A3 SLC1A4 SLC20A1 SLC22A15 SLC22A5 SLC25A10 SLC25A22 SLC25A25 SLC25A28 SLC25A29 SLC25A3 SLC2A10 SLC31A2 SLC35A1 SLC35A3 SLC35B1 SLC35B3 SLC35F5 SLC35G2 SLC38A1 SLC38A2 SLC38A5 SLC39A10 SLC41A3 SLC43A3 SLC46A3 SLC4A11 SLC66A3 SLC67A1 SLC7A14 SLC7A2 SLC7A5 SLC7A7 SLC9A1 SLFN5 SLITRK4 SLN SMARCB1 SMARCD1 SMARCD3 SMC2 SMC4 SMG1 SMIM19 SMIM3 SMIM43 SMOX SMYD3 SMYD4 SNAI2 SNAPC1 SNCA SNF8 SNRNP25 SNRNP40 SNRPA SNRPA1 SNRPB SNRPC SNRPD1 SNRPD2 SNRPF SNU13 SNX10 SNX2 SNX5 SNX8 SOD2 SORBS2 SORT1 SOWAHC SOX4 SP100 SP110 SP140 SPA17 SPAG5 SPARC SPATA18 SPATC1L SPC24 SPDL1 SPG11 SPOCK1 SPP1 SPRED1 SPRY1 SPRY4 SPSB1 SPTBN1 SQSTM1 SRD5A1 SREBF1 SRGAP1 SRGN SRM SRP72 SRPX SRRD SRRT SRSF1 SRSF2 SSH1 SSNA1 SSR2 SSRP1 ST3GAL1 ST6GAL1 STAT1 STAT2 STAT3 STAT4 STIL STIM1 STING1 STIP1 STK32B STK38 STMN1 STOM STOML1 STOML2 STOX2 STRAP STX12 STX16 STX1A SUGCT SULF2 SULT1C4 SUMO3 SUN2 SUSD1 SUSD6 SUV39H1 SVIL SYPL1 SYT11 SYT13 SYT15 SYTL2 TACC3 TACO1 TAF5 TAF6L TAGLN2 TAGLN3 TANC1 TAOK2 TAP1 TAP2 TARBP2 TBC1D19 TBC1D2B TBC1D31 TBC1D9 TBL1X TCEA3 TCERG1 TCF25 TCF3 TCF4 TCFL5 TCIM TCIRG1 TCN2 TDP1 TDRD7 TEAD4 TECR TEDC1 TEDC2 TENT5A TFAM TFAP2A TFB2M TFPI2 TFPT TGFA TGFB2 TGFBI TGFBR2 TGFBR3 TGIF1 TGM2 THAP11 THAP12 THOC5 THOP1 THSD1 THSD4 TIAM2 TIGAR TIMCC TIMELESS TIMM10 TIMM44 TIMP2 TIPARP TIPE1 TK1 TK2 TLCD5 TLE1 TLL2 TM2D1 TM2D2 TM4SF1 TM7SF2 TM7SF3 TM9SF1 TMBIM1 TMED5 TMEM106C TMEM126A TMEM140 TMEM14B TMEM154 TMEM160 TMEM163 TMEM17 TMEM177 TMEM178A TMEM183A TMEM216 TMEM219 TMEM256 TMEM44 TMEM47 TMEM51 TMEM59 TMEM62 TMEM69 TMEM70 TMEM98 TMPO TNF TNFAIP3 TNFAIP8 TNFRSF10A TNFRSF10B TNFRSF11B TNFRSF14 TNFRSF19 TNFRSF1A TNFRSF21 TNFRSF25 TNFRSF6B TNFRSF9 TNFSF10 TNFSF13B TNFSF4 TNIK TNIP1 TNS3 TOMM20 TOMM22 TOMM34 TOMM40 TOP2A TP53I3 TP53INP1 TP53INP2 TPD52L1 TPM4 TPMT TPP1 TPRA1 TPRG1L TPX2 TRA2A TRADD TRAF3IP2 TRAK1 TRAM1 TRAP1 TRAPPC2L TRIB1 TRIB3 TRIM2 TRIM21 TRIM22 TRIM24 TRIM25 TRIM26 TRIM38 TRIM47 TRIM5 TRIM58 TRIP13 TRMT112 TRMT5 TRNP1 TROAP TRPC1 TSC22D1 TSC22D3 TSEN15 TSPAN9 TST TTC27 TTC29 TTC32 TTC8 TTF2 TTK TTYH3 TUBB2B TUBB4B TUFM TUSC3 TXNDC12 TXNDC5 TXNIP TXNRD2 U2AF2 UBA3 UBA7 UBAP2L UBASH3B UBD UBE2C UBE2G1 UBE2J1 UBE2L6 UBQLN4 UBXN1 UBXN6 UCHL5 UGP2 UGT1A6 UGT2B7 UNC45A UNC93B1 UNG UNKL UQCC1 UQCC2 UQCR10 UQCRC1 UQCRFS1 UQCRH URM1 UROD USP13 USP3 UTP11 UTP18 VANGL2 VAPA VASN VCAM1 VCAN VCL VEGFB VGLL4 VPS13A VPS25 VPS33A VPS41 VPS4B VSTM1 VWCE WASF3 WASHC3 WASL WDR12 WDR18 WDR20 WDR45B WDR46 WDR74 WDR91 WIPI1 WLS WNT5B WNT7B WRAP53 WSB1 WSB2 XAF1 XDH XPC XPO1 XPR1 XRCC6 XRN1 XXYLT1 YAP1 YBEY YBX1 YBX3 YEATS2 YIPF5 YPEL3 YPEL5 ZBTB20 ZBTB4 ZC3H12A ZC3HAV1 ZC3HC1 ZDHHC14 ZDHHC6 ZFP36L1 ZFPL1 ZFPM1 ZFYVE26 ZMIZ1 ZNF195 ZNF207 ZNF217 ZNF219 ZNF22 ZNF239 ZNF280D ZNF319 ZNF337 ZNF358 ZNF511 ZNF519 ZNF581 ZNF622 ZNF654 ZNF787 ZNF789 ZNF83 ZNF839 ZNFX1 ZNHIT1 ZNHIT6 ZPLD1 ZSWIM4 ZSWIM8 ZYX

Column: pone.0060213.s011.xlsx-subcluster1-Symbol
Caption: of the genes and the enriched functional categories in each sub-cluster are listed in **Table S2**  Gene lists for the identified sub-clusters with annotation.(XLSX)  Click here for additional data file
Genes (125): ABCA1 ACSL3 AHNAK ALPL ALPP ANGPTL4 AOX1 ARHGEF2 BCAP29 BIRC3 BST2 CCDC80 CCL20 CCND3 CFLAR CHRNA5 CITED4 COL11A1 CRYAB CTH CXCL5 DCN DDX60 DESI1 DNAJB4 DPYSL3 DUSP1 DUSP23 DUSP5 DYNC1H1 EDNRA EID2B EPSTI1 FBLN1 FSTL3 GAS1 GOLT1A GRAMD2B HELZ2 HERC6 IFI27 IFI35 IFI44 IFI44L IFIT1 IFIT2 IFIT3 IFITM1 IFITM2 IFITM3 IGFBP4 IP6K3 IRF7 IRS2 ISG15 ISG20 ITGA10 ITPKA KCNIP3 KCNJ15 KLF6 KLF9 LAP3 LOX LPIN1 LSS MAP1B MLKL MSMO1 MX1 MX2 NCOA7 NECTIN3 NEDD9 NPR3 NRBP2 NRCAM OAS1 OAS2 OSTF1 PARP12 PON2 PPME1 PPP1R3C PRUNE2 PSTPIP2 PTPN1 RHEX RIGI RNASET2 RNF213 RSAD2 SAA1 SAMD9L SCD SERPINE2 SGK1 SLC15A3 SLC1A3 SLC22A5 SLC35G2 SLC38A2 SLC46A3 SLCO2A1 SLITRK4 SMG1 SORT1 SP110 STING1 TAP1 TBC1D19 TIPARP TMEM163 TMEM17 TMEM62 TRAM1 TRNP1 TSC22D3 TSPAN4 TSPAN5 TTC29 UGT2B7 WNT5B XAF1 XRN1

Column: pone.0060213.s011.xlsx-subcluster2-Symbol
Genes (79): ADGRG6 ANXA2 ASNS BAMBI C1orf198 CCNYL1 CDC42EP3 CDV3 CFAP74 COA8 COL5A2 CREB1 CRISPLD2 DCBLD1 DDAH1 DDX51 DHCR7 DIXDC1 DMC1 DUSP19 EFEMP1 EFNB2 EGFR ELOVL1 EMP1 EXOG FAIM FASN FKBP14 FKBP5 GADD45B GDPD1 HIPK2 HMGCS1 HYPK IDI1 IGF2BP2 INO80C KLF6 LDLR LMOD3 LOXL3 LRRFIP1 MAGT1 MBD4 MIOS MT1A MT1G MTHFD2 MYADM NLRP8 NOCT OCIAD1 OSBPL10 PCK2 PPA2 PPARG PRKAG2 PSMC3IP SCEL SCNN1A SEC14L1 SERPINE1 SH3GLB1 SHROOM4 SLAMF8 SQLE STX11 TACC2 TCAF1 TDP1 TRIB3 VGF WDR13 WWTR1 ZFP36 ZNF669 ZNF682 ZNF69

Column: pone.0060213.s011.xlsx-subcluster3-Symbol
Genes (205): ABTB3 ACSS2 ADA ADAMTS5 ADRB2 AIF1L AK5 AKR1B1 AKR1C3 ALPK2 ANKRD10 ANKRD33 APLP1 ARID5B ARSI ATP6V1B2 AXIN2 BAAT BCHE BEX2 BMP4 C1QTNF1 C6orf58 CAB39 CASK CCDC148 CCND2 CD44 CD82 CDC50A CDCP1 CDH13 CDK5RAP3 CDKN2B CFAP58 CFB CFH CGNL1 CHST14 CLCA2 CLCN7 COL16A1 COL18A1 COL4A2 COL4A5 COL7A1 COQ8A CREG1 CSF2 CTSD CXCL12 CXCL16 CYFIP2 CYTL1 DDX24 DENND2B DHRS3 DPYSL4 DTX2 DUSP10 DYRK2 EFHD1 ELF3 ENC1 EPHX1 EVA1A FAM107B FAM110B FBXO32 FCGRT FEZ1 FOLR3 FOXC1 FUT8 FXYD2 GABARAPL1 GALNT12 GAMT GASK1B GBP2 GCHFR GCNT3 GDF15 GDF5 GLIS3 GLS GMDS GPRC5C GRN H2BC12 HERC5 HKDC1 HLA-DOA HOOK1 HS3ST1 HSPA12A IDUA IFI16 IGFBP5 IL1A IL6 ITGB2 KCNJ8 KIF12 KYNU LAMA5 LARGE1 LGMN LIMCH1 LITAF LOXL4 LRATD2 LRRC17 LRRN3 LSAMP LTBP3 LTBP4 LY6E MAMDC2 MAP3K7CL MATN2 MDK MFGE8 MOXD1 MRPS6 NCKAP5 NDRG4 NDST1 NEFL NEU1 NEURL3 NFKBIZ NREP NTNG1 NTPCR OAF OGDHL OLFML2A OLFML3 PAX8 PCED1B PDZK1IP1 PFKFB4 PHLDB1 PIK3IP1 PIM2 PISD PKM PLAU PLD3 PLLP PLTP PNKD PRICKLE2 PSAP PYROXD2 QPRT RAB31 RAB32 RCAN1 RHOQ RPS29 SALL2 SCIN SDC4 SEMA3A SEZ6L2 SGSM2 SIPA1L2 SLC44A3 SLC7A14 SOCS1 SOD2 SOX9 SPOCK1 SPP1 STAT2 STAT4 SULF2 SUSD4 SYTL2 TEAD2 TIMP2 TMEM132A TMEM178A TMSB15A TNFRSF11B TNFSF10 TP53BP2 TPP1 TRIB1 TRIM25 TRIM55 TRO TSC22D1 TSPAN18 UBD UBTD1 UGT1A6 VANGL2 VGLL4 VWCE WFS1 YPEL3 ZNF827

Column: pone.0060213.s011.xlsx-subcluster4-Symbol
Genes (27): ADGRG1 AMPH ARFGAP1 CADM1 CCL2 COL6A1 FBXO21 HAVCR2 HOXA10 IGSF3 MACROH2A2 MARCKSL1 MEOX1 MOXD1 ODAPH PIM1 PRICKLE1 PRR5 PRSS23 PTOV1 RIPK4 SEMA3C SH3BGRL2 TNFAIP2 TNFRSF19 VASN WNT7B

Column: pone.0060213.s011.xlsx-subcluster5-Symbol
Genes (63): ABCB1 ADAMTS9 AFAP1L2 AKAP12 B4GALT1 C5orf46 CA2 CAMP CAT CDH11 CLASP1 CMIP COXFA4L3 CPD CSNK1G2 CYGB CYP24A1 CYP3A5 DDIT4 DENND6B DPP4 EDN1 EPAS1 ERGIC1 FAM20C FAM43A FLG GEM GRK5 HES1 HIF1A HTRA1 IGFL3 IL1B KLF4 KRT34 LCN2 LIPG LPP LRIG1 MAPK13 NIBAN1 NPPB NR2F2 PDPN PLA1A PTGS2 RDH10 RGS2 SERINC2 SH3RF2 SLC22A3 SLC7A2 SLCO2B1 SRGN SUMO2 TGFA TGFB2 TMEM154 TMEM158 TMEM59L VCAM1 WNT5A

Column: pone.0060213.s011.xlsx-subcluster6-Symbol
Genes (26): ACKR3 AGBL5 CDKN1C CDKN2A CXXC5 EFNB3 EVL GPX4 ID2 IGFBP3 KCNIP1 KRT80 LOXL1 MAGED1 MEOX1 MT1F NOP53 OXTR PCDH20 PTHLH RPL13A SH3GL3 SPARC TGFBI TXNDC12 VEGFB

Column: pone.0060213.s011.xlsx-subcluster7-Symbol
Genes (24): ACO1 ALOX5AP CNN1 COL1A1 CPA4 G0S2 GPN1 H3-3A IL11 LAMB3 LARP4 LCP1 LRRC61 PMEPA1 PTGIS PTMA RARRES2 RPL9 RPS23 SMOX STK26 TFPI2 TMEM97 TNF

Column: pone.0060213.s011.xlsx-subcluster8-Symbol
Genes (44): ABCC4 AMY1A ANXA3 AURKB BOLA3 C19orf33 CCNA2 CDCA5 CDK6 CEP55 EBP EFEMP1 EGR1 ETS1 F3 FERMT2 HMGCR KBTBD11 KIFC1 KRT7 MALL MAOA MCM8 MELK MT1E MT1M MT1X MYADM NCAPG NDUFAF2 NRG1 PRC1 SBDS SFN SLC7A5 SPDL1 TENT5B TK1 TRIP13 TUBB2A TUBB6 UAP1 UPP1 WSB2

Column: pone.0060213.s014.xlsx-black-Symbol
Caption: S6. The genes in each module and the related annotation information are listed in **Table S5**  Gene lists in the co-expression modules and annotations.(XLSX)  Click here for additional data file
Genes (20): CCL2 CDKN2A CHST14 COL16A1 CPA4 CSF2 CYP24A1 H2BC12 IP6K3 KLF4 LAP3 MAPK13 OGDHL OLFML2A PDZK1IP1 PLTP PTGS2 SERPINE1 SOCS1 TSPAN5

Column: pone.0060213.s014.xlsx-red-Symbol
Caption: S6. The genes in each module and the related annotation information are listed in **Table S5**  Gene lists in the co-expression modules and annotations.(XLSX)  Click here for additional data file
Genes (29): AXIN2 DDX24 DPYSL4 DUSP10 EVL GLIS3 HOXA10 IDUA IFI44 IGFBP4 IL1A LCP1 LDLR LIPG LRRN3 MAGED1 NR2F2 NRCAM OAS1 PARP12 PAX8 PPME1 PPP1R3C RIGI SGK1 SLC7A5 TMEM17 TNF VCAM1

Column: pone.0060213.s014.xlsx-green-Symbol
Caption: S6. The genes in each module and the related annotation information are listed in **Table S5**  Gene lists in the co-expression modules and annotations.(XLSX)  Click here for additional data file
Genes (32): BST2 C1QTNF1 CA2 CADM1 CCDC148 CD82 CDK5RAP3 COL11A1 CTSD DUSP5 EPSTI1 FAIM FASN GADD45B KCNJ15 KYNU LCN2 LIMCH1 MYADM NDUFAF2 NOCT PCK2 PSAP RGS2 RHEX RSAD2 SH3BGRL2 SLC15A3 SLC22A5 SP110 TMEM59L TMEM97

Column: pone.0060213.s014.xlsx-turquoise-Symbol
Caption: S6. The genes in each module and the related annotation information are listed in **Table S5**  Gene lists in the co-expression modules and annotations.(XLSX)  Click here for additional data file
Genes (226): ABCB1 ACSS2 ADA ADAMTS9 ADGRG1 ADGRG6 AFAP1L2 AIF1L ALPL AMPH AMY1A ANXA2 APLP1 ARHGEF2 BAAT BAMBI BCAP29 BCHE BIRC3 C19orf33 C5orf46 CAB39 CAMP CASK CAT CCDC80 CCNA2 CCND2 CCNYL1 CDK6 CEP55 CFH CGNL1 CITED4 CLASP1 CLCA2 CNN1 COA8 COL4A5 COL7A1 COQ8A COXFA4L3 CREB1 CREG1 CXXC5 CYGB CYP3A5 DCBLD1 DCN DDX60 DESI1 DIXDC1 DNAJB4 DUSP23 DYNC1H1 EDNRA EFEMP1 EFNB2 EFNB3 EGFR EGR1 EID2B ELF3 EMP1 EPAS1 ETS1 F3 FAM110B FAM43A FBLN1 FBXO21 FERMT2 FKBP5 FOXC1 FUT8 GAMT GAS1 GASK1B GBP2 GDF15 GDPD1 GOLT1A GPN1 GPRC5C GRN H3-3A HAVCR2 HIPK2 HSPA12A HTRA1 IFI16 IFI44L IFIT1 IFIT3 IFITM3 IGFBP5 IGFL3 IL1B IRS2 ITGA10 ITGB2 ITPKA KCNIP1 KLF6 KLF9 KRT34 KRT7 KRT80 LARP4 LGMN LMOD3 LOX LOXL1 LPIN1 LRIG1 LRRC17 LRRC61 LRRFIP1 LSS MACROH2A2 MAMDC2 MAOA MAP3K7CL MARCKSL1 MBD4 MCM8 MEOX1 MIOS MLKL MOXD1 MT1A MT1F MTHFD2 MX2 MYADM NCAPG NDRG4 NDST1 NECTIN3 NEFL NFKBIZ NIBAN1 NLRP8 NOP53 NREP OAS2 ODAPH OLFML3 OSBPL10 OSTF1 PAX8 PCED1B PDPN PFKFB4 PIM1 PISD PLAU PLLP PLTP PNKD PON2 PPA2 PRICKLE2 PRKAG2 PRR5 PRSS23 PRUNE2 PSAP PTGIS PTMA PTPN1 QPRT RARRES2 RDH10 RIPK4 RPL13A RPS29 SAA1 SAMD9L SCD SCNN1A SEC14L1 SEZ6L2 SFN SGSM2 SH3GL3 SH3RF2 SHROOM4 SIPA1L2 SLC22A3 SLC38A2 SLC44A3 SMG1 SMOX SOD2 SORT1 SPARC SPOCK1 SPP1 STING1 STX11 SUMO2 TAP1 TBC1D19 TDP1 TENT5B TGFBI TIMP2 TMEM154 TMEM178A TNFAIP2 TP53BP2 TPP1 TRIB1 TRNP1 TSC22D3 TSPAN4 TUBB2A UAP1 UGT1A6 UGT2B7 VASN VGLL4 VWCE XAF1 ZFP36

Column: pone.0060213.s014.xlsx-blue-Symbol
Caption: S6. The genes in each module and the related annotation information are listed in **Table S5**  Gene lists in the co-expression modules and annotations.(XLSX)  Click here for additional data file
Genes (140): ABTB3 ACO1 ADGRG1 AGBL5 AIF1L AKAP12 AKR1B1 ALOX5AP ALPK2 ANKRD10 ANKRD33 ANXA2 ASNS B4GALT1 BIRC3 BMP4 CD44 CD82 CDC42EP3 CDC50A CDCP1 CDV3 CFAP74 COL18A1 COL1A1 COL5A2 CRISPLD2 CSNK1G2 CTH CXCL12 CXCL16 CYFIP2 DENND2B DHCR7 DIXDC1 DMC1 DUSP1 DUSP19 DYRK2 EBP EDN1 EFEMP1 EFHD1 ELOVL1 FAM20C FBXO32 FCGRT FEZ1 FKBP14 FLG FOLR3 GABARAPL1 GALNT12 GAMT GASK1B GLS GPX4 HERC5 HERC6 HIF1A HOOK1 IFI27 IFI35 IGF2BP2 IGFBP3 IL11 IRF7 LAMB3 LGMN LOXL4 LPP LRATD2 LTBP3 LTBP4 MALL MATN2 MELK MEOX1 MFGE8 MRPS6 MT1G MT1M NCKAP5 NRCAM NRG1 NTNG1 NTPCR OAF OCIAD1 OXTR PCDH20 PIK3IP1 PKM PLA1A PPARG PRICKLE1 PSMC3IP PTOV1 PYROXD2 RCAN1 RHOQ RNASET2 SCEL SDC4 SEC14L1 SERINC2 SH3GLB1 SLAMF8 SLC46A3 SLC7A14 SLCO2B1 SLITRK4 SMOX SP110 SPP1 SQLE STAT2 STK26 SUSD4 SYTL2 TCAF1 TEAD2 TGFB2 TK1 TMEM132A TNFRSF19 TRIM25 TSPAN18 TUBB6 UBD UBTD1 UPP1 VANGL2 WDR13 WFS1 WNT7B XAF1 XRN1 YPEL3 ZNF669

Column: pone.0060213.s014.xlsx-brown-Symbol
Caption: S6. The genes in each module and the related annotation information are listed in **Table S5**  Gene lists in the co-expression modules and annotations.(XLSX)  Click here for additional data file
Genes (109): ABCA1 ACKR3 ADAMTS5 ADRB2 AHNAK AKR1C3 ANXA3 AOX1 ARID5B ARSI ATP6V1B2 AURKB BEX2 BOLA3 C6orf58 CCL20 CDCA5 CDH11 CDH13 CDK5RAP3 CDKN1C CDKN2B CFLAR CHRNA5 CPD CXCL12 DDAH1 DDIT4 DDX51 DENND6B DHRS3 DPP4 DPYSL3 DTX2 ENC1 ERGIC1 EVA1A FAM107B FEZ1 GCHFR GCNT3 GDF5 GEM GMDS GRAMD2B GRK5 HKDC1 HMGCR HS3ST1 HYPK ID2 IDI1 IFIT2 IFIT3 IFITM2 IL6 INO80C ISG20 KBTBD11 KCNJ8 KIFC1 LAMA5 LARGE1 LY6E MAGT1 MDK MOXD1 MSMO1 MT1E MT1X MX1 NEU1 NEURL3 NPPB OAS2 PIM2 PLD3 PMEPA1 PRC1 PTHLH RAB31 RAB32 RNF213 RPL9 RPS23 SAA1 SEMA3C SLC1A3 SLC7A2 SLCO2A1 SP110 SRGN SULF2 TACC2 TFPI2 TGFA TIPARP TMSB15A TNFSF10 TRIB3 TRIM55 TSC22D1 TSC22D3 TTC29 VEGFB VGF WWTR1 ZNF682 ZNF827

Column: pone.0060213.s014.xlsx-pink-Symbol
Caption: S6. The genes in each module and the related annotation information are listed in **Table S5**  Gene lists in the co-expression modules and annotations.(XLSX)  Click here for additional data file
Genes (10): CMIP IGFBP3 LITAF LOXL3 NRBP2 SLC35G2 TMEM62 TRO WNT5B WSB2

Column: pone.0060213.s014.xlsx-yellow-Symbol
Caption: S6. The genes in each module and the related annotation information are listed in **Table S5**  Gene lists in the co-expression modules and annotations.(XLSX)  Click here for additional data file
Genes (58): ABCC4 ACSL3 AK5 ALPP ANGPTL4 ARFGAP1 C1orf198 CCND3 CFAP58 CFB CLCN7 COL4A2 COL6A1 CRYAB CXCL5 CYTL1 DUSP10 EPHX1 EXOG FSTL3 FXYD2 G0S2 HELZ2 HES1 HLA-DOA HMGCS1 IFITM1 IGSF3 ISG15 KCNIP3 KIF12 KLF6 LSAMP MAP1B NCOA7 NEDD9 NPR3 PHLDB1 PSTPIP2 SALL2 SBDS SCIN SEMA3A SERPINE2 SOD2 SOX9 SPDL1 STAT4 SULF2 TMEM158 TMEM163 TNFRSF11B TRAM1 TRIP13 TUBB6 TXNDC12 WNT5A ZNF69
